Paper: PMC13602375 (part 2 of 2)
Gene lists read by software from the paper's tables and supplementary files (Rummagene). Names were converted to human gene symbols, whatever the organism studied; row order is not kept.

Column: biolopen-15-062493-TableS6.xlsx-ARTE-Unnamed_0
Genes (552): FAM124B YPEL3 FCN3 CFAP36 MMP2 CNN2 PIK3CG MYO1D BTBD3 ESM1 CADM1 TRAF6 ALAS1 MYO10 KDM6A ERG28 RPS6KA2 ABCG1 CSGALNACT1 MLLT1 PRDM16 CSAD NRARP CAPN12 CLGN GNPTAB SSBP2 MLLT3 SIPA1L2 RAPGEF1 SOX13 LRRC8A ITPR3 SLC35G2 SLC45A4 HSPA12B NEK7 MSX1 CYTH3 JAM2 RHBDL3 PLS1 MCTP1 GABBR2 MAST4 ULK4 ATP6V1C1 TOR4A FBXO33 UPB1 SPOCK2 FGGY MGMT HACD1 CBX2 MPPED2 OXNAD1 GPRIN3 MTURN RAI2 IL17RA TFPI2 CD109 PLCB4 XPA HIP1R PDE4D DMD CYB561 SYT1 PBX2 LRCH1 ANKRD37 A2M ORAI1 NKAIN2 TMEM178A MAP7D1 TAMALIN SWAP70 CD58 ZDHHC9 CNOT6L GPIHBP1 TECPR1 HAGH FURIN MAP4K3 TC2N CCDC91 NBEAL2 CXCR4 RALGAPA1 SERPINE2 DEPP1 RANBP17 CCM2L BTNL9 HS6ST1 CASD1 SLC12A2 SLC39A8 TMEM47 GJA5 TNFRSF1B SCRN1 RAB30 ZDHHC13 ARL15 EYS SESTD1 MAFF RAB32 CNMD CCDC85A NR4A3 JAZF1 KIFAP3 PRXL2C ARHGAP27 JAG2 FBLIM1 PCNX1 CD44 SEMA3G RNF144A SLC2A1 MTHFR TSPAN2 NOTCH4 KCNN3 BTG2 TMEM168 PTP4A3 INSIG1 CXCL12 BTBD6 PDGFB EGFLAM PIM1 RAVER2 MGLL TMEM233 ITGB4 ABCA1 PTPN14 ROR1 C1orf115 SLC26A2 SSUH2 SH2D4A KLF12 STK10 LIMS2 LDLR SPATA6 PRKX AGTPBP1 SFMBT2 NPTN TOX2 ISLR2 IGF2 TM6SF1 MDM4 EPHA3 MET STK38L AQP1 NDRG1 TTL IFITM1 RUNDC3B CDR2 BCL2L14 MAPK14 FOSL2 HABP4 CDK14 TSPAN13 NMRK1 KCTD13 NAV2 DAPK3 LCORL OCIAD2 TAFA2 COMT GIMAP1 NR4A1 ARHGAP4 LY6H CHST3 ALPK1 MYO7B SEZ6L2 CLIC3 ATP8A1 SLC9C1 TLE3 ASS1 GJA4 GADD45G TTC13 GPR146 ITPK1 ELL2 PIK3R1 PCSK5 NEBL IL11RA ALPL AMN1 ARID5B ADCY4 ATP2B1 FES EXOC6 FSD1L SLFN5 APOL2 ANKRD6 JOSD1 PKN3 FUT8 CPNE5 MYL9 PREX1 USP6NL HEY1 CD99L2 ZNF347 CCNYL1 WWC3 PSIP1 GIMAP7 NALF1 ARHGEF17 TTLL3 SOX17 AHR RASA2 ISOC1 IL3RA SYNJ2 ACACB ANO2 MAML3 ATP6V1C2 DHH TNNT3 CDC14B GCNT2 VSIR SOCS5 SORT1 PCTP LRRN2 KIF26A GCNT1 GLIS2 DLL4 PWWP2B B3GNT2 VASH1 CITED4 THSD7A GPER1 TGFBR1 CPNE2 PCMTD1 PRNP ACE SHE AIF1L UACA COL9A3 KLF13 RASSF2 HMGCS1 CLDN5 TMC6 WDFY1 FADS3 SPRY3 GCH1 THSD1 PRICKLE2 XPO6 USHBP1 NIBAN2 AZIN1 WWC2 FGD4 EOGT LPCAT2 CACHD1 SOX18 FAM135A C19orf33 EDN1 RELL1 KIF13B GRIA2 PDE4B LTA4H SYT11 CDK17 PTGFRN ZDHHC20 CRYBG3 MED12L APOL4 FOXS1 HMCN2 IQCK DAPK2 KLHL6 TUBA4A LMO2 INPP5K LYL1 CFH SPECC1 GXYLT1 MYO1E JAG1 TUBB3 PITPNM1 GFOD1 AGPAT1 ATP13A3 ZFP36L2 NOVA1 ABCC4 GADD45B EFNA1 RAB34 PLCG2 DENND11 DIAPH2 SLC7A6 PEDS1 GALNT18 MIDN ADRA2C PTPN4 STK17B MTSS1 DEPTOR IGF1R GIMAP4 AMD1 ENTPD2 PDE10A ADIPOR2 PELI1 PHACTR1 COBLL1 CRIP1 CMTM8 PIK3R3 PROSER2 GRAMD2B RASGRF2 RFK ITPRID2 GSE1 TP53I11 SGIP1 TMEFF1 SERPING1 CPAMD8 RIN3 SLC6A6 SLC16A3 TMC7 IQGAP2 MRTFB EGFL8 ANKRD28 CXXC5 PCDH1 IGSF3 GIPC2 PLXNA2 HACE1 KLF7 GFOD2 PLCL1 CSRP2 RABGAP1 KL SH3BP4 TES UNC5B SMAD6 ZBTB46 SCGB3A1 RPS6KA5 BEND7 NPIPB13 MERTK FAM89A RRAS2 EGLN3 NUDT14 ABR CAVIN3 LRP6 PLEKHA2 RBP7 VEGFC CDYL2 FGF12 SOS1 BMF RIMKLB XPR1 FILIP1 SLC18B1 INKA2 INPP5D FAT4 RNF152 SOX11 HES4 RASSF3 PNP LRRC3B MARCHF3 NNAT CEP68 TNFSF10 KIAA1671 RNF220 IGFBP3 SLC52A3 DST EEPD1 APOA1 KCNQ1 WDFY3 SOX6 MAFK CDK19 RFX3 MLF1 PIK3C2B PTPRR CASKIN2 RAPGEF3 AQP7 FBXL2 GLUL DENND3 RFTN1 SCHIP1 NOD1 ARHGEF2 C8orf33 MAP2 ADGRL4 USP54 LMCD1 TUSC3 LGALS3 PLCB1 N4BP3 PRRT1 MFHAS1 LAMA5 APBB2 MYO5C KCTD10 SHROOM1 TBC1D1 REPS2 TRAK1 NCK1 ACVRL1 EEF2K SH3BGRL2 GDPD5 SNX18 CSNK1G3 BGN MGAT1 ABCB9 CYP46A1 DIPK1B CTTNBP2NL PPP1R9A NLRP1 SGCE SORBS2 PPA1 TCIM CCN1 PRR7 FGF18 FABP4 ADORA2A FAM13C HES5 PDGFC ABL2 TXNRD2 PPARG EFCAB14 DIP2A SRGN CCDC88C IER5 PREX2 VPS37B PLP2 TMEM243 APLP1 NOX4 PLEKHG2 PPP1R16B GIT2 NLGN4Y SIDT1 SULT1B1 NAV1 SOX5 GIMAP8 SLC44A1 PPT2 ADARB1 NPIPB5 ADAMTS6 GLIPR2 NBEA CHD3 EXOC2 RNF144B ZSWIM6 NR4A2 EMP1 ETV3 DGKE CNKSR3 CUBN SH3PXD2B SEMA6B STK4 PRND FBLN5 KLHL24

Column: biolopen-15-062493-TableS6.xlsx-ENDO_vs_VASC-Unnamed_0
Genes (1416): SGMS1 NHLRC3 ASH2L SPINT2 KCNJ12 ARFGEF3 CACNG8 MAMDC2 CD320 SQOR SEL1L DNPH1 DNAJB9 IRAK1BP1 IL15RA TGFB3 APOBEC3C FUCA2 AGTRAP IL33R STARD7 CIB1 SEMA4D SNRNP25 ACKR3 EFS NELFA ABHD14A IFT122 PSME4 AMPD2 INPP5F SELENBP1 GNA14 DNAJC3 BCR COL5A1 MEIS2 ZNF521 B3GALNT1 PGRMC2 SERGEF GAS7 CEP192 TMEM178A PUS7 MAN2B2 TMEM43 ANAPC4 CADPS2 PCBD1 ZBTB7C ARL4A TWIST2 SULF2 SERPINB8 MYOZ2 PPIC SALL3 TLN2 BMP2 SEMA3A GALNT2 SRPX PTGIS ETV5 F2RL2 ITPR2 SHMT2 APCDD1 PTPRD CST3 VPS13A MINPP1 PANK3 DACH2 YIF1A GLS ECE1 DPM2 PLA2R1 CYP2U1 PHKA2 IFIT5 FMOD PRKAR1B CMSS1 TSPAN6 CHPF2 UNC5C HGF TIAM1 TNFAIP8 ALDH2 AIG1 CPD PGAP1 E2F7 NET1 F11R USE1 KRT8 RBPMS2 ARMCX2 TSPAN7 HAS2 C17orf58 RAC2 ATP8A1 PLXNA4 SMIM10 LAPTM5 CHCHD10 SPON1 FAM3C DDX24 TSPAN5 AKR1C2 COPRS P3H3 PPARA RECK ABCA9 CCPG1 HYI NBL1 LPIN2 PLGRKT COXFA4L2 PDIA4 NFE2L2 NDUFB1 BASP1 ABCB6 PACRG ALDH18A1 ZNF814 FNIP2 CCDC122 ADRB3 GFPT1 UQCC5 NAP1L5 SLC6A8 FUCA1 TMX3 EPDR1 TXNDC5 KLHL29 B4GALT7 RDH13 SYNGR1 ABCG2 AMIGO2 ERAP2 CHPF CAAP1 EPS8 APCDD1L TLL1 CEP126 PLCE1 POFUT3 MYRIP DKK2 ABHD5 TMEM167A ACVR1 NFATC2 USP11 PTGS1 HDHD5 C19orf12 G6PC3 AXL PROS1 RHOBTB3 AAMP MCHR1 ARMC10 PLAT ABCC1 CTPS1 UBE2L6 SIDT2 CRABP2 PDE5A CMTM7 P3H4 RASSF8 ELOVL1 METTL25 CGNL1 SPC25 NMD3 OBSL1 ENOSF1 BCAT1 PCED1B PALS2 SCPEP1 NRG1 ST6GALNAC4 BMX REXO2 COG2 RCN2 TBC1D4 ZNF219 COL8A2 SELENON CLIC2 HECTD2 GCSH TLE1 MAFB EGR1 MVP NIBAN1 CAMK1 ZNF589 MPG PPFIA2 MRAP2 GPHN NHSL3 MSRB3 POR GATA6 PDE7B ZNF813 FOXP2 ZNF37A TSTD1 CD274 NXPE3 LHFPL6 NR2F1 CCDC34 PAMR1 NDUFS8 ZNF680 GSTM3 ERP44 THSD7A SLC44A5 CTSD TFRC SELENOM EDEM2 IFI35 SH3RF1 CHLSN PIEZO1 DNAJB11 PKHD1L1 SHROOM2 PAWR GYG1 MICU1 NAPRT ST6GALNAC6 IKBIP CEBPD TM7SF3 MAN1A2 SFT2D1 HSPB8 INPP1 PGM3 PLPPR2 NOSTRIN HMGN3 PTPRF XKR6 ADAMTS4 CD82 DOP1B KLHL3 MCUB CD55 SERPING1 RNASE4 CALML4 SMG6 MMP28 CA12 PABPC4 TMEM98 INHBA SETBP1 SLC16A4 GUCY1B1 AHCY KCNK6 ITGA8 ADI1 SERTAD4 CD276 IFI44 PYCARD COL3A1 PRKAR2B OSMR IVD FAM162A LRP11 SEC11C FOXP4 TMEM248 OLFML3 PRKCA CREB3L2 PDGFD SCARF1 MRPL12 KLHL13 ADIRF RHOU CYTL1 LTBP4 PRAG1 PDE4DIP BNC2 NINJ2 SEC61A1 EXOC3L2 PTGDS FHL2 CCDC69 CIBAR1 FLVCR2 CITED2 TMEM245 C1QTNF6 EDIL3 FHIT HAPLN3 AKR1C1 EDNRB TOB1 CTHRC1 ENOX1 STAT6 ARHGAP42 ICAM3 SRM PARP9 PPP1R12B BGN TRMT11 DGCR6L AAMDC KLF9 SLC47A1 ATP2A3 METAP1D CEACAM21 FNBP1 BAALC LSAMP AZI2 GPRC5C EMC9 KIAA1755 NFATC1 IFRD2 NME1 ITGA10 PGM5 VEGFB CYP1B1 GBP4 AAK1 ATP1B1 PLVAP DZIP1 ZCCHC24 NME3 TST PMP22 STIM1 NICOL1 ZFYVE21 TPK1 CKB MTUS2 COG6 FAM234A TMED3 PLA2G4A EXT2 RPS6KA4 MTRF1L CNTN6 FBN1 CCND2 PRDX4 GPI GATA3 MXRA8 COL25A1 THSD7B CTSB BCKDHB DYRK4 NAALADL2 CCDC47 TMEM163 ANPEP BCAR3 AGBL3 ATG7 OAS1 CYP4F12 LTBR UFC1 ASPH SEPTIN6 CECR2 NR2F6 TIMCC SLC4A7 FBN2 HS3ST1 NPPC EPHA4 SLC35H1 PRADC1 CAMK2D PTPRS LPCAT4 SVIL TMEM150C GALNS ITM2C COL6A3 KLHL20 ANTKMT FOXC1 ATP10D SLC29A1 HYAL1 SLC7A2 ELOVL6 TSKU KIF21A GATA5 GRK4 PIGH CYSLTR2 ATP6AP2 ARHGAP28 MOCS2 SCP2 SEMA3F BST1 MET MEDAG HLA-DPB1 CMYA5 PPP1R3C WRNIP1 HEPH TXNDC16 ARHGAP44 HINT3 CHP1 LIPA MAF IL10RA ATP10A SERPINB1 ISOC2 ASAH1 PPME1 GDE1 DPY19L3 EMC7 MDFI NMI CELF2 MTMR11 MCFD2 SNCAIP NINL CRACR2A DSC2 COLEC12 WNT11 RAD50 MRAS BMPR1B HSPA2 LDOC1 ANKRD33B NR1H3 NDN DIXDC1 SNCA IRX3 HM13 GPD1L RAMP3 DUSP4 PLA2G12A GALNT10 CBX6 GCNT2 CLN5 PTGER3 KIRREL1 SRPRB BFSP1 KDM4C KLHL4 NECTIN3 SAP30 C1S MMRN1 ROBO1 CC2D2B TRIM2 PCDH7 FAM107B ERN1 SH3BP5 CTSV LRRC1 TVP23C DIS3L2 LSR ZNF846 HPF1 NOTCH2NLA MOK PHF19 PLCD1 ARSJ ADAMTSL1 FSTL3 CTSC VEGFA P2RY1 NSG1 SLC27A3 HYAL3 CDH23 COL1A1 DSE ECM2 NR2F2 CEBPB NRG3 RNF180 SMIM7 RNF115 UBXN2B CMBL CTSO SLC39A4 CPQ PFKP DLG3 STMN3 NAB1 RASSF10 ITGAV TRIB2 SLC25A23 NSUN6 PRLR MAOB ATL2 NEXN IL11RA LOXL1 SLC9D1 TP53I13 NAAA PLEKHA4 CPEB4 MICAL2 ACTN1 SLC7A1 COL14A1 PIGK RCN3 PLOD1 BOC PLSCR4 PTGS2 PDK3 BNIP3 LRIG3 SCARA3 MAOA PBX1 CSTPP1 RALGAPA2 NOS3 ANXA11 SLITRK4 OSTM1 POFUT4 TRABD2B DAPK1 LGMN CCN4 PWWP3B VGLL4 DEAF1 DCTN3 CDON NT5C3B ZNF678 TMTC4 ROBO2 PEBP1 MICOS13 EMC10 IGSF8 IRAK3 ME3 SLCO2A1 TMEM38A PLIN2 COL23A1 ANO1 NFIX MASP1 COL4A5 TNFSF12 JADE1 LIMA1 SDF2L1 MAGI2 S100A6 MDFIC ALOX5 PMEPA1 RNASEH2C PIR UGGT2 CLDN11 SPOCK1 SLC16A1 MGAT4B PLPP5 FGFR3 B4GALT3 TET1 BMERB1 THSD4 ARMCX5-GPRASP2 EFEMP1 GGTA1 WBP1L LINGO1 BAG1 KCTD17 GORASP2 ABCA8 CPXM1 IFT20 STAB1 SEC22B TCAIM CEMIP2 MPC2 ITGAE PLAAT4 CCDC80 THBS3 GAS1 SRGAP1 CERS6 ARL5A SDSL CISD1 PRKG1 MEIS1 OXR1 PLBD2 TMT1A PAPSS2 GRAMD1B NT5E ZC3H12B LDLRAD3 TEC MEGF6 CDH11 GGT7 DAG1 KIAA0319L ASPN NANS LTC4S ASAP3 PC GAB1 SPEF2 TXNDC15 ITGA11 TRAM2 LGR4 BST2 SGSM1 L3MBTL4 UBXN6 SLC26A7 TRERF1 C7 ACADVL C1GALT1 SLC39A11 SIL1 CLCN3 CLSTN3 KCNE4 EBAG9 CLMP DUSP23 MCU PALLD SAT2 LRRC17 SEC14L2 MRPS26 MANF RIPOR2 WDR35 CLU ATG16L1 TCTN1 ELN PYCR1 BAMBI SP6 FGD6 RNF24 TTLL5 EPOR CSPG4 BEX4 XYLT2 VANGL1 MARVELD1 CD302 AMHR2 TNFRSF21 GPBAR1 CTNNAL1 EVL DCLK1 MYEF2 APC COLEC11 SFT2D2 EEFSEC B3GALT6 SPART SCD TMC5 SUOX SELP NT5DC2 IRX5 SLC35A1 TERF1 ALDH9A1 TNIP2 MPST ADCY7 TMEM108 PPP1R12C METTL24 MKNK2 MMP16 TMPO SAMD12 TMEM45A ARL1 TMEM91 IDS TNFRSF1A SLC46A3 FKBP10 TPCN1 RILP SGMS2 PKDCC TPBG DCBLD1 PRRT2 HIBCH RTN3 ENTPD1 SAMSN1 FKBP7 PCYOX1 HAX1 DCXR CPOX IRS2 ATP8B2 RMDN2 RPRD1A BPNT2 RADIL PKNOX2 YIPF2 GRHPR IMPDH2 EBPL C12orf75 AMOTL1 PALM HINT2 LRP5 CTSZ MTHFD1L OCLN MFSD6 PARD6G ADAMTS12 ATAD1 AKR1C3 CAPN1 GNG12 MAGED1 EPB41L1 MANSC1 PDE3B QSOX1 CAT CSRNP3 SHLD2 ADGRG6 CCL21 TIPARP CPED1 RNLS FAM114A1 ANKRD50 OLA1 GNPDA1 SSTR2 MCCC1 ITPR1 PLPBP MAN1B1 LTBP3 BICC1 SALL1 SLC8A1 APMAP DNAH14 SLC40A1 TUBA1C GCA ZBTB8A MTHFS CYSTM1 PGM1 TTC27 STXBP4 AKR1B1 CNIH3 NQO1 SMIM3 FBLN2 FJX1 MARK1 THY1 NUCB2 BIK FBXL14 COL13A1 TNS2 MESD INSIG2 SCARB2 MEGF9 PRKCB RCL1 CAMK1D AHI1 NLRC3 CERCAM IFI6 PRKACB LRP6 EMILIN1 CALCOCO2 MGP HHAT PLAC9 TTC9 ACACA SLC11A2 TGM2 NQO2 APOE ARL4D MRC2 TTN POSTN MACROD2 AK4 SCD5 LGALS8 HAND2 GFRA1 THRB SCAMP2 SNTG2 TMEM106B ENTREP2 PDE3A CPNE8 SH3GL3 FLOT2 ST3GAL6 SFRP1 SULT1A1 TMEM106C CKAP4 ALG14 ITLN1 EMP2 BTG2 FRY ENTPD6 ERBB2 HSD17B12 PCDH15 PPP1R14A WASF3 TMEM132C SBSPON MRPL57 GLI3 OS9 SMIM14 TIMM10 KDELR3 NHSL1 TXNDC12 KCNMB2 WDR37 ATIC AK3 PSMF1 ENDOD1 EXTL2 SMPD1 APH1B LRPAP1 IL33 TPST2 BMPER VANGL2 ARMC9 SCFD2 MPC1 PDE1A SLC44A2 ATRNL1 SERPINB9 LMAN1 CBR1 NRGN KLHL23 TNFRSF1B TSPAN9 CMKLR1 AGPS TMEM214 GLI2 AKR7A2 CCDC7 ACAD11 ZDHHC15 GOLM2 ARL6IP5 FKBP11 TKT ARRDC3 DYNC2H1 GRK5 FAM20A MYO7A PDK4 SEMA6D SFXN1 NT5DC1 CYP7B1 DNASE2 SAT1 ZNF577 DNASE1L1 GMPR ERLEC1 SWI5 KCNQ2 EMP3 CAMK2G NDE1 DDOST WNT2 DENND1A PATJ NPR3 TSLIG3A GLUD1 FAM13A BMP1 AGPAT2 C1RL RPL22L1 LPCAT3 PRKCSH LRIG1 PCDH11X BACE2 ZNF593 HMCN1 PRR5 DOK5 PTER ERCC1 CCDC152 EVC2 PRTFDC1 RSL1D1 POGLUT3 VCAN CLEC11A NOTCH2 HVCN1 MYLIP CD14 TMED1 ERGIC3 PLCXD3 PRKAA2 NPTXR PTPRJ ITPRID2 MYORG SESN3 ZNF641 POLR2M NPC2 HYOU1 RAB6B VAMP2 NIFK ZNF761 JMJD8 GINM1 TMEM100 ITGA9 LYAR ATP5MC1 EPB41L4B WLS ACP2 HIF3A SIRAL1 TIMM8B LYPD2 HLA-DRB1 TAGLN CHID1 APOC1 NUAK1 PITPNA LRRC8D MMP14 B4GAT1 P2RX1 TWSG1 PLD1 ADGRE5 EEF1E1 DAP ISYNA1 ENPP1 TMEM144 BACE1 RALYL CACNA2D1 NCKAP5 CAP2 GPATCH4 TNFAIP3 TMCC3 ZFPM1 ALDH3A2 KCNT2 GHDC EPB41L4A PRAF2 TMX4 ACSM3 CFH RAB3IL1 PLPP3 LSM10 GJA4 CEMIP ARSG SNAPC1 TRPM3 DCTPP1 FKBP14 ACKR4 OPCML GSTO1 VAMP8 SRSF8 USP53 CNPY2 SUGCT NHS IL4R ST3GAL4 NOS1AP MAGEH1 MEST RAB31 TBC1D8B FEZ1 IFI27L2 PPM1H CD47 PRICKLE2 REX1BD COA4 ATF5 TLE2 SULF1 SMIM8 H2AJ EVI5 GSTA4 SRPK1 RAB11FIP5 TCTN3 CTSK SDC3 ALDH1A2 EPRS1 CLIP4 HDDC2 RASGEF1B MID1 SLIT3 DENND5B GPM6B L3HYPDH FDX1 GGCT CCDC28B LY6E GPR173 PPT1 SMTNL2 POF1B SLC6A4 SSR1 POFUT1 SLC16A12 ARMCX4 WNT9B B4GALT2 DYNC2LI1 GARNL3 NFIA LMAN2L CPXM2 FOXC2 ADGRA2 PROSER1 CBLN2 PSEN2 PRXL2A GFUS ROBO3 CTBS BHMT2 NCOA7 AKR1A1 IFIT2 GLB1 TMEM141 NAXE PROCR DSCAML1 NDUFAF8 ZDHHC2 NRXN2 LEPR ACSF2 SLC41A3 TRIQK TARBP1 SLC39A7 HLCS CRELD1 SORCS1 MFNG SNRPN CPT1A NTN1 SIGMAR1 POLR3B PRDM5 IGFBP6 PTP4A2 ANGPTL4 CFP SLC22A17 NPR1 ABHD14B JTB GPR143 GPRASP2 HLA-DRB5 POP7 EPSTI1 TCEAL3 GSTM5 GMDS SDCCAG8 NLGN1 CCSER1 OPN3 BTN3A2 NME7 SMOC1 PRKN KIF16B APOL6 ART4 SLC9C2 NUPR1 FCER1G SLCO3A1 SNCG CNR1 FBLN7 AKAP19 RHBDD2 STAT1 NCSTN PAK3 SYNJ1 CCND3 PELI2 TGFBR3 EPB41L3 SSPN CARMIL1 ZSWIM5 ST3GAL5 COPG2 CRYAB FBXO17 PLTP SDK1 SYNM SGCD ZNF69 G6PD KRT18 ABCA3 ATP8A2 LRATD2 AEBP1 GOSR2 SEMA5A GSR NDRG2 KIF26B PLCD4 DDT CHSY1 PCGF5 IL27RA DOP1A COX20 GPRC5A GRIK5 PLEKHG3 MYC MIPOL1 ZFPM2 GATA4 PLD3 TEX2 PDLIM3 NRK SCLT1 IL1R1 SLC41A2 PARD3 PHYKPL TSPO PDGFRB ATF7IP IL17RD ARRB1 F8 BORCS7 RAB11FIP1 KLHDC10 PROX1 TMEM205 KAT2B ADAMTS15 THEM4 SLC25A39 MRPL23 CRTAP ITSN1 PHYHD1 LRRC4C BMPR1A POGLUT1 SERPINB6 PRMT8 CNTN4 C1orf122 COPZ2 RAB27A RILPL2 MAP2K3 ETV1 LITAF IL18R1 CCDC3 DDR2 MSI2 IER3 HTRA3 SLC2A10 SRGN TMEM120A P3H1 DCBLD2 ST6GALNAC1 NUMBL TIMM13 TLR4 LRATD1 FAM110B GAA MPZL2 RARRES2 KANK1 IFI27 DDIT4 ST6GAL1 COL1A2 RIMS2 B4GALT6 MAP6 ANXA4 PIGT RHOD AFAP1L2 IFIT3 TMEM14A TMEM106A EIF4EBP1 FZD6 DKK3 PTPN13 CALHM2 MGST1 TRIP6 ADAMTS3 GPAA1 TUSC2 P2RX4 LRCH4 PTGDR GALK1 RABGGTB FBXO38 RAB4A TCN2 CALM3 GNS PLEKHA6 MATN2 TSPAN12 DUSP5 BCAR1 TNPO1 ACP5 LRBA CNTNAP1 MARVELD2 ZEB2 TATDN1 BMP6 PLA2G5 HAPLN1 TIAM2 SREBF1 NHSL2

Column: biolopen-15-062493-TableS6.xlsx-VASC_vs_ENDO-Unnamed_0
Genes (608): TLE3 BEND7 XKR4 GULP1 SEPTIN10 CDK6 ZBTB46 SLC9C1 WARS1 APOL4 EFR3B GRB10 A2M ALPK3 SQLE ZFP36L2 PDGFB TSC22D2 CA2 CLIC5 ARHGEF26 LZTS2 ETV3 TSNAX EXOC3L1 CDS2 MXRA7 SESTD1 LPCAT2 MCF2L SLFN5 YEATS2 VWF SNTB1 MLF1 LIMD1 ARHGEF28 FSD1L RGCC TMC6 RASA2 SPATA6 ELFN1 LRCH1 WDFY1 SOX13 TCF4 SYT11 SEMA3G OGFRL1 PGF MTMR10 SOX17 VPS37B AKT3 LCORL IGF2 EBF3 HOMER3 LMCD1 RHBDF2 CRACDL ZNF436 MYCBP2 SPOCK2 MADCAM1 UNC5B RNF19A ITPKB LSS RASSF2 DOK6 SCRN1 HERC1 N4BP3 LYN RCSD1 TSPAN13 CHST3 OSBPL1A DAPK2 PDE2A TOX2 MIDN APOA1 DYRK3 HOXB4 B3GNT5 LRRC3B PTPRR CD300LG HLX TNS3 DIAPH2 MCMBP REPS2 HTRA1 NNAT DYRK2 FBLN5 TM4SF18 MYO10 TMEM47 FRMD4A SPRY4 LHX6 EGLN1 CNKSR3 SYT1 PHACTR1 NT5C3A ARID5B FAM89A COL12A1 ZBTB2 EHD4 PRKD1 PSD3 TBC1D1 STK24 DIPK2B IL3RA TMIGD3 SAV1 LEPROTL1 COLGALT1 CRACD SSUH2 PPP2R5A SIPA1L2 RNF152 SLC25A24 MEOX2 NES SLC2A3 PCDH17 SLC52A3 PSIP1 SEMA6A HBEGF RALA ENAH GLIPR2 PLEKHA1 GPIHBP1 TSPAN2 SLC66A2 SCHIP1 BACH2 SRD5A3 DENND2B ZSWIM6 TMC7 RAI2 H1-10 CHD7 RPS6KA2 GABBR2 ATP2B1 CDYL2 HS6ST1 CYTH3 SGK1 FILIP1 GIMAP7 TCIM SIAH1 ADGRG1 NOVA1 RNF220 ZNF618 CD58 SLC12A2 PTCHD4 PLCL2 CBL DOCK4 SOX11 SULT1C4 RAPGEF1 CDC42EP4 APOD INMT GPR137C ST8SIA4 ITPRIP ABL2 PPP1R16B GJA1 MFHAS1 CARHSP1 TBCD JUP RESF1 SKIL IGFBP3 GIMAP6 SLC27A4 FOXK1 SERTAD1 GRIA2 FAM167B WWC2 FGF12 UBE2E3 RGS6 PRNP IL13RA1 ISLR2 FZD4 LPAR6 SWAP70 KLF7 TRIM16 PTGR3 HIP1R SH3BP4 TBXA2R CRYBG3 COL15A1 MARCHF3 PRKAG2 ETS2 SLC16A3 SFMBT2 NRN1 RASAL2 KIF17 DYNLT5 SIK2 SERPINE2 DENND11 QRFPR IQCK EFNB1 PRDM16 TMEM255B PLA2G4C ISM1 LGALS3 SAMD4A MGLL ALPL GAS2L3 NOTCH4 MBOAT2 DEPP1 NOVA2 PHLPP2 NR1D2 PMAIP1 IGFBP7 ELF4 DPYSL3 ELAPOR2 GPR161 NLK TGFBR1 LMO2 NCK2 LURAP1L LRRC8C YPEL3 USHBP1 PLCB1 ID3 ATP6V1C1 PWWP2B IDH2 SMC6 PDLIM2 PCDH1 PLS3 HEY1 FRMD6 MTCL2 DMD DGKE JAM2 RHOB NLGN4Y C8orf58 KCTD15 APLN SINHCAF DGKH GIMAP4 ADGRL4 CNN2 RFTN1 SPRED2 GIMAP5 STC2 APOLD1 PLEKHF2 TLX1 PHLDB2 IER5 CD36 CLVS1 C1QTNF9 PALMD BTBD3 FCN3 CHSY3 CACNA1C RALGPS2 FILIP1L BCL2 EGFL8 AKAP12 MXI1 SLC16A7 TBX3 ZNF366 CLDN5 BOK DUSP7 LATS2 HABP4 SNX9 JCAD PITPNM2 RAPGEF2 PGAP4 ZBTB18 ERF MEX3A ADORA2A STK10 CACHD1 NR5A2 JAG2 FBXW7 WIPF1 CBFB SPECC1 CRMP1 ID1 CCDC85A CD109 SNAI2 KLF6 ANO2 CA4 BTNL9 KDM7A IGF2BP1 GPX1 CYYR1 RUFY3 NIN IL32 AMOTL2 ZNF281 ARL15 CDH13 DUSP8 DCLK2 BACH1 MYLK CSGALNACT1 CRHBP CCN2 PKIG CXXC5 ANKRD37 C11orf96 DRAM1 KIAA1217 DPYSL2 GNG2 RASGRF2 ATOH8 SOX7 RHOBTB1 SIDT1 BCL2L1 CTNNBIP1 MAP1B PROM1 SOCS3 EMP1 MYL9 TNNT3 SOX5 ACSS1 FGD4 DPP4 RFLNB SLC7A6 SEC14L1 LAYN SELENOP COBLL1 ARHGEF7 HLA-B PPM1F RCAN3 CHD3 HSPA12B EPHB1 RAP2C PPP1R15A MTSS1 DAPK3 PIEZO2 PCDH12 KDR HECW2 LXN ITGA6 JAM3 ACE SOCS2 MTURN TGFBI CLCN5 SH2D3C BZW2 MTMR12 KLHL5 CEP135 CDK17 JOSD1 DACH1 RBP7 CRYBG1 ZNF704 TNFRSF4 ERO1A CBX2 FABP4 KLF13 NMT2 DST FADS3 HMGB3 ID2 ZFHX3 CYRIA TSPAN15 USP31 CETP ADCY4 NAV1 TCF15 PREX1 CA8 SIPA1L1 MPPED2 CD44 CEBPG FAM13C MYO6 ANKRD28 TUSC3 C1orf54 FBXL2 ARHGEF15 ADARB1 SAMD1 GNPTAB ROBO4 KLHL24 SEMA6B TRAK1 SLC6A6 KLF11 TTL FOSL2 RIT1 KL RGS20 GADD45B DAB2 MSX1 MYCT1 TFPI2 JAG1 SLC44A1 GNAI1 ADM NCALD GMFG CLEC1A IGF1R FAM43A CCN1 MYO1E ZDHHC20 PLEKHG1 SPAAR SHC2 PLCL1 CPNE5 PIK3R1 DOC2B ZCCHC2 C2CD4B MALT1 SVIP CMTM8 SMAD1 CXCL12 PLXNA2 SMURF2 VAV3 RPIA FAM53B RIN3 TES HDAC1 GPRIN3 WWC3 KIF13A RANBP17 DIP2A PIK3R6 NOX4 UACA ISOC1 RNF144A TSHZ1 LRRC4B TIMP3 MGMT APBB2 NOD1 MYO1B NALF1 APLNR ITM2A EGLN3 MAGI1 MAST4 SLFN11 HDAC9 ARHGEF17 PHLPP1 MCTP1 TSHZ2 NEURL1B EYS RFX3 FABP5 BAIAP2L1 MEOX1 NETO2 VWA1 MT2A CX3CL1 TUBB3 ZNF93 IER5L SMC4 FLT4 CBLB SMTN PCSK6 GALNT18 AGO4 DENND3 RAB32 TMEM233 STARD9 CCND1 SORBS2 ARHGAP18 KHNYN MAP1LC3A IQGAP2 NRP1 LY6H GABPA KLHL6 ADAMTSL3 XYLT1 CNTNAP3B CDC14B MEX3C RAVER2 GIT2 PPP2R1B TUG1 PRND NUDT14 DTNA ABCC4 SGIP1 CLEC2B KITLG EDN1 PRRG3 CNRIP1 NID2 OSTF1 PREX2 MXRA5 LDLR SOX18 STX3 CSRP2 FMNL2 SYNE2 ARHGEF3 PPARG ACVRL1
